Paper: PMC1895888
Gene lists read by software from the paper's tables and supplementary files (Rummagene). Names were converted to human gene symbols, whatever the organism studied; row order is not kept.

Column: pone.0000581.s001.xls-Rel_Int_all_Peptides-Unnamed_2
Caption: consist of 144 peptides, each 15 amino acids in length covering known phosphorylation sites (**Table S1**)  The positions of the peptides on the chip are indicated as well as their protein names, the amino acid residue numbers and the sequences of the peptides. Fluorescence intensities for all peptides were determined quantitatively and expressed as arbitrary units. Relative intensities were calculated within individual peptide chips to allow for comparison between different experiments. Averages of two independent experiments were determined and are expressed here as relative signal compared to the signal in wild type, non-injected control embryos (set to 100%). Absolute levels of fluorescence are indicated for wild type, non-injected control (arbitrary units). Signals below the detection threshold level are indicated by a -. The fluorescence intensities of the PTK activity profiles of purified Fyn and Yes are depicted in arbitrary units.(0.05 MB XLS)  Click here for additional data file
Genes (63): ANXA1, ANXA2, CBL, CD247, CD79A, CDK2, CREB1, CRK, DCX, DDR1, DDR2, EFS, EGFR, EPHA1, EPHA2, EPHA4, EPHA7, EPHB1, EPHB4, EPOR, ERBB2, ERBB4, FER, FES, FGFR1, FGFR2, FGFR3, FLT1, FRK, GSK3B, INSR, IRS1, IRS2, JAK1, KDR, LAT, LCK, LTK, MBP, MET, MST1R, NTRK1, NTRK2, PDPK1, PECAM1, PLCG1, PLIN1, PRRX2, PTK2, PTK2B, RAF1, RASA1, RBL2, RET, STAT1, STAT2, STAT3, STAT4, STAT6, SYN1, TEC, TYRO3, ZAP70
